Source: Rummagene, which extracts columns of genes from supplementary tables. Genes are given as human symbols even where the study used another organism, and not in the table's order.

Genes (12): CYP2C9 CYP2E1 CYP2B6 CYP8B1 CYP3A4 CYP2D6 CYP2C19 CYP3A5 CYP27A1 CYP1A1 CYP2C8 CYP1A2
Column: Supplementaryfile2.xlsx-data-gene

Paper: PMC12620486
